Paper: PMC11584589
Gene lists read by software from the paper's tables and supplementary files (Rummagene). Names were converted to human gene symbols, whatever the organism studied; row order is not kept.

Column: mmc3.xlsx-Sheet1-Table_S1_Primers_used_for_real-time_quantitative_PCR_RT-qPCR
Genes (20): BCL2, CDK2, MT-ATP6, MT-ATP8, MT-CO1, MT-CO2, MT-CYB, MT-ND1, MT-ND2, MT-ND3, MT-ND4, MT-ND4L, MT-ND5, MYH6, MYOD1, MYOG, PCNA, RPS2, SLC2A4, TP53

Column: mmc4.xlsx-All_DEGs-Unnamed_12
Genes (203): ABCA1, ADAMTSL5, ADH4, ADRA1D, ALKBH1, ANGPT4, ANKHD1, APBB1IP, ARFGEF3, ARID5B, ARL2BP, ARMH1, AS3MT, ATP6V0B, ATP6V1G1, ATXN2, B3GAT3, BCDIN3D, BLOC1S1, CAPN13, CBX8, CCDC86, CCS, CEP290, CILP, CITED4, CKB, CLTB, COL15A1, COX7A2, CTHRC1, CTU2, CWH43, CXCL14, CYP1A2, CYSRT1, DBNDD1, DDX51, DEAF1, DHDH, DNAJC28, DST, DUSP12, ECRG4, EGR1, ELMOD3, ENDOD1, ENKUR, EP400, F10, FAT4, FBLN5, FNBP1L, FRMD1, FTCD, GALM, GJC2, GLI1, GOT1, GPALPP1, GPATCH4, GPD1, GPR37, GREB1L, GRIA4, GSN, GTPBP3, HCLS1, HECTD4, HELQ, HIVEP1, HPS1, HTRA1, ISL2, JPH3, KANSL1L, KCNE2, KCNJ5, KIAA1549, KIF21B, KLHDC8A, KMT2A, KMT2C, KMT2E, MCUB, MED14, MEGF10, METRNL, MGARP, MGP, MIEF2, MISP, MMP13, MPST, MRM2, MRPL16, MRPL27, MRPL49, MRPL51, MT-ATP6, MT-ATP8, MT-CO1, MT-CO2, MT-CYB, MT-ND1, MT-ND2, MT-ND3, MT-ND4, MT-ND4L, MT-ND5, MT-ND6, MUSTN1, MX1, MXRA5, MYL3, MYOG, NBEA, NCKAP5, NDUFA1, NDUFA6, NDUFS5, NEB, NEXMIF, NME6, NR2C2AP, NSMCE3, NUP210, PADI3, PCK1, PDCD1, PDE2A, PDE6G, PDZD2, PEAK1, PIN4, PKD2L2, PLCD1, PLEK, PLEKHA7, PMAIP1, PNPO, POLE4, POLR1D, PRLH, PROSER1, PRRC2B, PRRC2C, PSD, PSMD13, PSTK, PUF60, QRSL1, RAB39A, RAMP3, RETREG1, RGS3, RHBG, ROBO1, RPL22L1, RPL37, RPL7A, RPL9, RPS2, RPS27L, RPS3, S100A10, SALL3, SCO2, SEC61B, SERF2, SH3BGR, SLC26A11, SLC35A4, SLC38A4, SMAD6, SMCO3, SPRYD3, SRSF7, SYCN, SYNE2, TAMALIN, TEDC2, TENM3, TIMM8A, TMEM131, TMEM218, TMEM258, TOB2, TOMM7, TRMT10A, TTN, TUBAL3, TWIST1, TWIST2, UNC79, VIP, VMA12, VPS13D, WDR18, WEE2, WNK2, XKR4, ZC3HC1

Column: mmc4.xlsx-Oxidative_phosphorylation_DEGs-Unnamed_12
Genes (18): ATP6V0B, ATP6V1G1, COX7A2, MT-ATP6, MT-ATP8, MT-CO1, MT-CO2, MT-CYB, MT-ND1, MT-ND2, MT-ND3, MT-ND4, MT-ND4L, MT-ND5, MT-ND6, NDUFA1, NDUFA6, NDUFS5

Column: mmc4.xlsx-Ribosomal_DEGs-Unnamed_12
Genes (11): MRPL16, MRPL27, MRPL49, MRPL51, RPL22L1, RPL37, RPL7A, RPL9, RPS2, RPS27L, RPS3

Column: mmc5.xlsx-Overall_KEGG-Unnamed_7
Genes (31): ABCA1, ADH4, ANGPT4, ATP6V1G1, CXCL14, DHDH, EGR1, FTCD, GALM, GLI1, GOT1, GSN, MX1, NME6, NUP210, PCK1, PDCD1, PDE6G, PLCD1, PMAIP1, POLE4, POLR1D, PRRC2C, PSMD13, PSTK, SEC61B, SMAD6, TOB2, TOMM7, TUBAL3, WEE2

Column: mmc5.xlsx-Up-regulated_genes_KEGG-Unnamed_7
Genes (11): ABCA1, EGR1, FTCD, GLI1, GRIA4, NUP210, PCK1, PLCD1, PMAIP1, PRRC2C, RAMP3

Column: mmc5.xlsx-Down-regulated_genes_KEGG-Unnamed_7
Genes (24): ADH4, ADRA1D, ANGPT4, ATP6V1G1, CXCL14, DHDH, GALM, GOT1, GSN, MX1, MYL3, NME6, PDCD1, PDE6G, POLE4, POLR1D, PSMD13, PSTK, SEC61B, SMAD6, TOB2, TOMM7, TUBAL3, WEE2

Column: mmc6.xlsx-ribosomal_protein_genes-Unnamed_18
Genes (153): KGD4, MRPL1, MRPL10, MRPL12, MRPL13, MRPL14, MRPL15, MRPL16, MRPL17, MRPL18, MRPL19, MRPL2, MRPL20, MRPL21, MRPL22, MRPL23, MRPL24, MRPL27, MRPL28, MRPL3, MRPL30, MRPL32, MRPL33, MRPL34, MRPL35, MRPL36, MRPL37, MRPL38, MRPL39, MRPL40, MRPL41, MRPL42, MRPL43, MRPL44, MRPL45, MRPL46, MRPL47, MRPL48, MRPL49, MRPL50, MRPL51, MRPL53, MRPL54, MRPL55, MRPL57, MRPL58, MRPL9, MRPS10, MRPS11, MRPS12, MRPS14, MRPS15, MRPS16, MRPS17, MRPS18A, MRPS18C, MRPS2, MRPS21, MRPS22, MRPS23, MRPS24, MRPS25, MRPS26, MRPS27, MRPS30, MRPS31, MRPS33, MRPS34, MRPS35, MRPS5, MRPS6, MRPS7, MRPS9, RPF1, RPIA, RPL10A, RPL11, RPL12, RPL13, RPL14, RPL15, RPL17, RPL18A, RPL19, RPL21, RPL22, RPL22L1, RPL23, RPL23A, RPL24, RPL26L1, RPL27, RPL27A, RPL29, RPL3, RPL30, RPL31, RPL32, RPL35, RPL35A, RPL36, RPL36A, RPL37, RPL37A, RPL38, RPL3L, RPL4, RPL5, RPL6, RPL7, RPL7A, RPL7L1, RPL8, RPL9, RPLP0, RPLP1, RPLP2, RPP38, RPS10, RPS11, RPS12, RPS13, RPS14, RPS15, RPS15A, RPS16, RPS17, RPS19BP1, RPS2, RPS20, RPS23, RPS24, RPS25, RPS26, RPS27, RPS27A, RPS27L, RPS28, RPS29, RPS3, RPS3A, RPS4Y1, RPS6, RPS6KA1, RPS6KA2, RPS6KA3, RPS6KA5, RPS6KA6, RPS6KB2, RPS6KL1, RPS7, RPS8, RPSA2
